Paper: PMC5449550
Gene lists read by software from the paper's tables and supplementary files (Rummagene). Names were converted to human gene symbols, whatever the organism studied; row order is not kept.

Column: gkx041_supp.docx-1-Gene
Caption: sites, which are cannot be handled by previous tools (11–13) (Figure 1B, also see **Supplementary Tables S1 and S5**)  Click here for additional data file
Genes (12): CCDC198, CRNKL1, DCAF15, FCGR2A, HLA-DRB1, LMNTD2, PYGL, RPE, SKA3, SRA1, TMEM216, ZFPM1

Column: gkx041_supp.docx-2-Gene
Caption: sites, which are cannot be handled by previous tools (11–13) (Figure 1B, also see **Supplementary Tables S1 and S5**)  Click here for additional data file
Genes (49): ABCC11, ADAM2, AGPAT2, AKNAD1, ARMC5, ATP12A, BAALC, BCL2L11, BPIFB3, BST1, CALHM6, CCDC154, CD33, CD96, CERKL, CES5A, CHRNA10, CLEC11A, CLNK, CSN1S1, DDX60L, DNAH6, DPP4, ENDOV, FAM47E, FANCI, GABPB1, HID1, HPSE2, KLK14, LILRA2, ME1, MKI67, MMP10, MXRA7, MYH15, NUDT13, OCEL1, PCSK6, PP2D1, PPFIBP2, RNF17, STPG1, TATDN3, TJP2, WDR27, ZFP91, ZNF343, ZRANB3

Column: gkx041_supp.docx-3-Gene
Caption: sites, which are cannot be handled by previous tools (11–13) (Figure 1B, also see **Supplementary Tables S1 and S5**)  Click here for additional data file
Genes (20): A2ML1, AGPAT2, ATP7B, CETP, COL17A1, DHCR7, DSTYK, GCDH, HPSE2, MLH1, MMUT, MPO, MYH7, NPHS1, OCA2, PEX12, PYGL, SCN10A, SLC2A9, SOHLH1

Column: gkx041_supp.docx-4-Gene
Caption: sites, which are cannot be handled by previous tools (11–13) (Figure 1B, also see **Supplementary Tables S1 and S5**)  Click here for additional data file
Genes (33): ABCC6, AGPAT2, ASPM, ATM, BLOC1S3, CACNA2D4, CD36, CHD7, CIITA, CLPB, CRYM, CTSA, CYP4V2, DNAH11, DRC1, ERCC2, FLG, HTRA1, KAT6A, LAMA2, LDLR, OTOF, POMT1, RBM20, SACK1H, SLC2A9, SLC37A4, SLC39A4, SPEG, SPINK5, SPTB, TTN, UPK3A
